Paper: PMC12511557 (part 2 of 2)
Source: Rummagene, which extracts columns of genes from supplementary tables. Genes are given as human symbols even where the study used another organism, and not in the table's order.

Column: 41467_2025_64050_MOESM6_ESM.xlsx-figure_1b-GENE; 41467_2025_64050_MOESM6_ESM.xlsx-figure_1b-GENE_1; 41467_2025_64050_MOESM6_ESM.xlsx-supp_1b-GENE
Genes (2112): ARPC4-TTLL3, MAGEF1, MACROD1, NCF1, MORF4L2, EMD, AICDA, PDK1, STAG2, CD74, NOTCH4, BRCA2, IFI27L1, NOL3, EYA4, PDK2, TIGAR, TADA3, UBE2D2, MAD2L1, SLC75A1, E4F1, HROB, FAIM, MRPS11, APOBEC3A_B, FBXW5, XPA, GSDMA, PSMB4, TAOK3, UBE2K, THOC2, RNF169, HIPK2, MAPK1, CARM1, VIL1, MDK, NFATC1, FOXP1, NLRC4, SUN2, CCPG1, PTTG1IP, RB1, HMCES, ID2, STK33, OSGIN2, NEK6, NLRP2, WAC, TIA1, HDAC1, MARVELD1, STK4, FAM32A, GAS2L3, POLR2C, PPP6R1, NUP43, CDT1, BNIP3, CGB7, APPL2, CABLES1, PRMT8, NOP53, RELT, POGZ, CTCF, KIF2A, DHH, SMNDC1, SUPT6H, BMPR2, USP3, USP44, RACGAP1, CNOT4, MRPS26, PARD6B, POLE, ZBTB25, SMYD2, PPP2R2A, NACC2, HINFP, PIDD1, CLSPN, USP33, FAM111B, BCL2L10, CEP76, YWHAG, INO80, GFI1, HORMAD2, VASH1, CARD8, BIRC7, TUBGCP3, CDKL5, PRKCD, MIS18BP1, CNTRL, UVSSA, TRIM24, MAD2L2, ORC5, ACER2, H1-8, COPS6, XRCC2, PRDX5, HSF1, CENPM, MARK3, SFPQ, ARL8A, TUBA1A, TNFSF15, RTEL1, ANKRD54, H4C13, CHRNA4, PIF1, ASH1L, TMEM250, ECSCR, RBBP8, CENPF, GPR65, ODF2, ACTB, RPS6, DNA2, STK17A, TCIRG1, ARID1A, SKA1, VDAC1, CDC27, SERBP1, UBE2S, PAXX, FIRRM, CDC25A, PSMD3, KAT5, UFL1, NEK8, CENPN, EIF4G3, KDM5A, TRIM28, SQSTM1, POLD2, AK1, SENP6, SLC35F6, SLX4, IFI6, DTL, NCAPH, CHAF1A, BOK, PRDM5, UBE2T, USP9X, HJURP, NUDT15, RALA, SFRP5, BANP, LFNG, DAP, MYO6, MAP4, TEX15, NTMT1, PPP1R12B, CTNNB1, PYHIN1, CHCHD6, PET117, KIAA1586, POU4F1, PPP1R13B, PSMG2, CUL4B, CASP4, PSMD1, ERCC5, SON, NUDT16L1, HUS1, USP8, PRMT5, CHD1, IFNG, SUV39H2, SIRT2, RBL2, CDK5, PRDM10, ZFAND6, MYBBP1A, WRN, LIG4, NPAS2, ZNF622, KDM8, RAD18, DOT1L, SMARCB1, SRCAP, TRAF4, MAD2L1BP, RASA1, CLTCL1, UPF1, STEAP3, NTHL1, TEX264, FBXO4, MACROH2A2, ISG15, HCFC1, APLF, TNFRSF9, H2AZ1, E2F5, SEC13, FAN1, LLGL2, STXBP4, CTC1, STAG3, BRD7, SSBP2, CLK2, NEK11, BRINP1, DHCR24, PPP1CC, CHIA, ANXA11, TNP1, DCUN1D4, TERF2IP, CSNK1E, RECQL, SESN2, CHMP1A, TANK, SP140, TSC1, USP4, MAP3K7, UBE2R2, HRAS, PARK7, DARS2, SKP1, MTA1, IFT57, RECQL4, CENPW, CKAP2, CDK4, DYNLT3, CDKN2B, DCTN1, EP300, FANCA, NUDC, DDI1, PER3, KHDRBS1, DDIAS, ERH, EIF4EBP1, PIM3, AREL1, DNAJC2, MAP2K6, TNFAIP3, RDM1, CDCA7, KIF11, POLD1, PSMB6, CSNK2A1, ASCC1, NUP133, RAN, NUMA1, FANCL, PSMD9, DPP8, USP16, RCHY1, GPS1, CCNB3, RBX1, COA8, MYLK4, E2F3, PRAME, CAAP1, BIRC5, MCPH1, USP37, BAG6, CARD14, ANAPC15, TP53INP1, ANAPC10, PAK2, HDAC8, HMOX1, TFPT, MASTL, PER1, BLM, PTEN, H2AX, TMEM219, DYNC1H1, EPHA7, MNS1, SFRP2, WTAP, PARD3, SETD7, KAT2B, CCNT2, CSNK2A2, USP2, CBX8, MKI67, PMS1, E2F2, DCLRE1B, PAK6, CHAMP1, DCLRE1A, NABP2, NUP107, RCC1, NUCLEOLIN, NBN, BIN3, XKR8, PARD3B, JAG2, CFLAR, PHF3, HMG20B, BIVM, PNCK, CEBPG, CTSL, PARP9, CEP78, RBM38, CENPP, GLG1, PSMB10, NFATC4, SMUG1, CHMP1B, SMARCC2, PAGR1, BRAP, MAPRE2, TFDP1, UFD1, C19orf12, KLK10, DSCC1, HTRA2, SLC2A8, MAPK8, GEN1, MARF1, PSMD12, PRDM9, BEND3, POLR2K, FANCI, ZBTB47, PARD6A, SLFN11, BIRC3, MPG, BBC3, LIN54, FAAP24, SERPINB9, CASP2, PPP4R3B, PARD6G, BUB3, LTBR, CDK7, EMC4, NUAK1, DNMT1, USP39, ZNF511, PPP4R1, PIK3CA, HEPACAM, CREBBP, WDHD1, RBM14, MAGI3, RB1CC1, NFKB1, CLPTM1L, MAPRE3, UFSP1, GINS4, BCL3, PRMT6, SPRED1, INHBA, MACROH2A1, CEP162, ACTR8, SMC1A, CDKN1A, RINT1, PSMD2, GMNN, PLK5, CREBL2, HELLS, KIN, TPX2, TCEA1, OTUD7B, EID1, BNIPL, GATD3, PHGDH, INO80D, RANBP9, HHEX, ALG11, OTUB1, DFFA, TUBE1, ATXN3, DMC1, NEDD8-MDP1, FBXO10, SMC6, CNGB1, CEBPB, TUBGCP6, AURKA, LGALS1, UBA1, INCENP, APEX1, SMARCD2, TRIM65, CGRRF1, GRB2, LZTS1, TEP1, NHEJ1, RNF144B, LTA, ERCC4, NSL1, IGFBP3, JADE1, NOLC1, SYCP1, MTA2, TOPBP1, AKTIP, KDELR1, ARHGEF11, HLTF, CXCR3, METTL3, WAS, PIK3R1, CAPN10, OXR1, PSMA4, DIAPH2, ROPN1B, SEH1L, TNKS, REXO4, MDM2, NLRP1, DDX4, CYFIP2, SPESP1, PLRG1, CFL1, POLM, ANAPC5, ANAPC16, RNF111, RNF146, RNF7, BRD2, ATG5, EREG, CGREF1, FOXM1, L3MBTL1, PRKCB, PNN, UBA7, TAF9B, POLL, COPS3, RPS6KA6, CHFR, ZMAT3, BCCIP, MTREX, PPM1G, BCL2L15, RNMT, CIDEA, RAD9A, PSMA1, SH3RF1, ASPM, CENPV, ZMPSTE24, ZNF771, TUBB4A, CDK2AP1, UNC5B, CXXC1, TRIM29, RNF4, ALDH2, RASSF2, HACE1, SCN2A, AMN1, ANP32E, ECT2, TBCK, DRAM2, SPIRE2, ASH2L, YEATS4, NCAPH2, PAXIP1, NABP1, EBAG9, RAB2A, CPAP, LGALS14, TONSL, CD14, PSME4, SSBP3, PSME3, PDCD2L, TEX12, YWHAB, CHD1L, KATNB1, ID4, FANCE, KIF3B, ANAPC1, NASP, FAAP100, HIP1, CDKL3, EGFR, KMT5A, NUDT16, RAD52, YY1, TFIP11, MLH3, CUL5, MT3, PPP2R1B, NOA1, WDR33, IFNA2, SIRT6, CDKN2D, SMARCA5, IL10, RRM2B, ANKLE1, NOP9, AIM2, PSMB3, PDCD6IP, ADARB1, CUL9, COPS4, FMN2, TICRR, CETN2, MND1, LIG1, NSMCE2, DCLRE1C, CCNK, SPICE1, PCID2, CDC25C, GID8, SPAST, NELFB, PRF1, PLD6, VPS4A, CKAP5, GSN, SLF1, EHMT2, IL12A, TRIAP1, TUBB3, NINL, ZMYND8, PSEN1, FNIP2, KIF20A, CNOT6, THAP1, DBF4B, KIF22, DONSON, ITGB3BP, CCNH, LIN9, PPP2CA, ARK2C, RPS3, DPY30, RNF6, HIPK3, SDCCAG8, HMGA2, UVRAG, KIF18A, BECN1, BATF, RBBP5, CRADD, CENPU, MIS12, CTNNBL1, ZNF451, FAP, NLRP3, DUT, ENDOV, CRY2, EYA3, SETD2, WBP2NL, LMNA, CENPK, TMBIM4, ANKRD44, GRAMD4, SUGT1, TNFRSF25, GJA1, GNL1, FANCM, ATMIN, FAAP20, RNF40, ZRANB3, RAB43, UIMC1, TNFSF14, RNF168, PSMA2, BAX, SFR1, CENPO, ATP2A1, PPM1A, NME3, ZBTB42, ARID2, RNF10, PSMD14, PHF12, HIC1, DCUN1D1, HIF3A, PDPN, FAS, COL4A3, FYRD1, FH, SKA2, TCF3, FTO, FBXO31, CDKN2AIP, NOC2L, RHOC, RPAIN, CXCL12, IL6, RANBP2, MSH6, TSPYL2, STAG1, PPP4R2, CUL2, ANAPC13, CDKN2A, MCM2, MEA1, CCNF, DCUN1D3, CYP1B1, ASCC2, STAMBP, SLC5A11, TDRD1, MCTS1, CDC5L, SSRP1, MMS19, ORC4, DDIT4, VCP, PXMP2, GAS1, TRNP1, HMGA1, ALKBH8, FBXW11, SH3GLB1, REV3L, MCM4, RAG1, TPP1, SPC25, PRKDC, BLCAP, FIGNL2, BUB1B, CDH4, POLB, STRA8, RCC2, SMARCC1, CD2AP, SMARCD1, TIPIN, TRAF3IP2, TLK1, FBXL15, MUC1, CBX5, MUS81, TRIP13, ALDH16A1, CSRNP3, GAS2L1, TRIM32, SHLD3, TSG101, GTF2H1, GRIK2, ACKR3, SLC26A8, OARD1, SIRT4, CDKN2C, MCMDC2, NUSAP1, TNIP2, COL1A1, MYB, CAND1, DYNLL1, PTPRH, UBE2I, ERCC6, SYCE2, NEIL1, SETDB1, KAT14, PRC1, H3-3B, MCRS1, CASP10, ERCC2, POLR2G, DCPH1, APOBEC3F, RBBP7, OVOL1, OGG1, WDR76, ASAH2, RNF113A, UBE2U, GAS2, EXO5, RBM17, ASCC3, CEP55, PRKAB2, WRAP53, FSD1, MAPK3, PSMA7, RNF152, STK24, BCL7B, HAUS8, DCTN2, KNSTRN, DTX4, TXLNG, JAK2, RPS6KA1, ESPL1, FOXN3, URGCP, RABEP1, RNF130, TMEM117, PPP5C, CCNE1, BABAM1, CETN3, H4C8, RNASEH2B, ACD, PSMC2, RAD17, GPR19, BMI1, USP53, RAB35, PNKP, HMGN1, MEN1, DPEP3, INTS3, EP400, PKN2, RRAGC, ALKBH5, BORA, SMAD3, POLR2A, MMS22L, FAM162A, PTPN11, GFI1B, ARID1B, EI24, TUBB, RRP8, KIFC1, PRODH, COPS5, RAD50, USP14, RNF138, CASP12, RFC1, GORASP1, KLF11, EGFL6, MEI1, COQ5, CCNDBP1, UBR5, SPATA22, LATS1, DEK, UBA5, VPS4B, MYO9A, CEACAM6, NCAPD3, CYP26B1, TNFRSF10B, HTATIP2, M1AP, BOLL, PRNP, NEDD9, RNF212, FTSJ3, LGALS7, DRAM1, NSMCE1, HORMAD1, PLK1, ZBTB4, ALDH1A1, DAB2, HCFC1R1, PPP4R4, BPTF, SBDS, SPAG5, CD44, BAZ1B, PSMC4, H4C3, ING3, RFC3, RPA2, TGFB1, RGCC, MAEA, MCM6, ESR1, KMT5C, ERCC8, TTI2, ENY2, HFM1, NUDT18, GAS2L2, NSUN2, DPF2, STK25, ANKRD52, TRIM71, CLASP2, TGFBR1, EPHB6, MRNIP, E2F7, UBB, ERCC6L, TFDP3, PSMB1, BCLAF1, RNASEH2A, TRIP12, INHA, EDAR, RNF183, ZSWIM2, CALR, TADA2A, TUBB4B, CYLD, CDC25B, IRF1, PGAP3, PML, PSMB8, CARD6, ANAPC2, USP43, PNPT1, APBB2, MAP10, FAM111A, ROCK1, MBD4, APOBEC2, CUL1, DYNLT1, PHIP, ZMYM3, PSMD4, ALDH1L1, COL21A1, ALDH5A1, XRCC4, PSMA8, TCF7L2, RHO, EPO, IFI16, XKR7, MPHOSPH9, SMARCA2, OTUB2, DCAF11, SET, HELQ, TRIM34, TRIM21, LGALS12, VPS29, CSRNP1, KLHL22, ZNRD2, USH1C, CRIP1, PSMD10, SUV39H1, FBXO43, KHDC3L, DKC1, APLP1, CCDC85C, CSRNP2, LGALS16, BCAT1, ZBTB38, CENPH, SRA1, PPP4C, ID3, RHOB, MGMT, NISCH, DHX9, PIWIL1, RGS2, ORC6, RPS6KA3, SPART, PARP14, PPP6R3, TINF2, FIGNL1, ACTR5, ANXA1, CXCR4, USP20, FKBP6, ITGB2, SART1, GRK5, POLH, ATAD5, THOC1, GNAI1, HSPA2, PARP4, P3H4, SMARCA4, POT1, SMARCD3, PTPN6, TDRD9, CAPN3, HUS1B, DNMT3A, RAB8A, CLIP1, CHD2, CD5L, TNFRSF10A, IGHMBP2, PIK3C3, PSMD7, ABHD14B, H4C9, H4C15, CACUL1, CIAO2B, PPAT, SNAI2, POLR2F, AHCTF1, KDM2A, SHB, CASP5, SYCE1, RAP1A, FZD5, POLA2, HNRNPUL2, MNAT1, BOD1L1, NFATC2, SWI5, XIAP, FXR1, DROSHA, PARP2, PPP2R5C, ALDH3B1, TCF7L1, ATF2, ZBTB18, RASSF1, SIRT5, JMY, SCAF4, BRIP1, BID, URGCP-MRPS24, PRUNE2, PLAGL1, CCNB1, DCTN3, RASSF5, PALB2, SYCE1L, ABRAXAS1, RNF20, TNFSF10, SCAI, PRKAG3, DNM2, POLR2E, KAT8, PYCARD, E2F4, PSMD11, ANKRD28, POLE3, KIZ, ZNF385B, AVPI1, CENPE, PHF1, PIWIL3, DTX3L, KLHDC3, EEPD1, IKZF1, MAEL, MAU2, BRAT1, TOP2B, TENT4B, CDK1, USP11, IST1, CRY1, EVA1A, HAUS6, PGBD5, CHRAC1, CNOT12, BRCA1, ATM, CENPX, MUL1, ZNF83, GTSE1, SSBP1, BCL2, TNFAIP1, TMEM214, KATNA1, YTHDF2, OPTN, TUBG2, ITPR1, PARP10, HNRNPUL1, TUSC2, TGFB2, CHMP3, DCUN1D2, LRWD1, NR3C1, IFI27L2, CDC16, ATCAY, SLBP, RMI1, ZFP36L1, SPI1, DYRK4, PCBP4, PIM1, ASZ1, TMPRSS11A, FANCG, BIRC6, FBXW7, EPC2, THAP5, PRKAR1A, POLR1B, SALL1, DDX11, STK3, BAK1, KMT5B, PSMA3, SYCP3, FOXO4, FZR1, CRKL, TOP2A, SPTBN1, H4C1, POLN, CCND1, TOP3B, DICER1, SNW1, AUNIP, ALOX15B, PRIMPOL, C1D, MTOR, KIF2C, CDC123, POLR2H, KIF25, POU4F2, SPIN2B, SGF29, SWSAP1, IL1B, POLD4, TNF, FANCD2, MRPL41, LOC105379199, COPS8, RNF216, FMR1, CDK2, ERCC1, ALDH3B2, DAXX, MAPK12, RAF1, DLG1, MPZ, SLTM, IRF4, RAB11FIP3, RABGAP1, CDC20, TAF1L, PIERCE1, CCND2, CDC34, CCNY, RUVBL1, PIAS2, SUSD6, TUBGCP4, FBXL7, GSPT1, SIRT3, IKBKG, TFAP4, GINS2, E2F1, PPP6R2, SPDYA, SMCHD1, RIF1, UFM1, MPLKIP, SFN, C6orf120, UFSP2, FBH1, DTX3, ETAA1, SIRT1, UFC1, SENP7, PUF60, HIP1R, CAB39L, EDA2R, MCM7, HSCB, GNPDA1, EXD2, CLOCK, CCP110, HMGB2, EID3, USO1, H4C5, SUMO4, KCNIP3, PPP6C, ASTE1, CNTROB, CENPS, RAD21L1, GADD45G, CERT1, DLC1, GTF2H2, BCL2L14, BTG2, ACTR6, EIF4E, RNF2, TUBB1, GULP1, RPS11, PEG10, SESN3, KLHL15, SEM1, NOTCH1, AQR, CDIP1, HNRNPD, ASF1B, TMBIM6, CEP72, RBBP4, HPF1, CEP250, PRR5-ARHGAP8, AJUBA, PAEP, FASTKD4, APPL1, PRDX3, RNF126, HES1, STK26, CUL3, HAUS2, CUL7, FASLG, SH3RF3, CDK12, KIF15, CHAF1B, PTTG1, HDAC10, STARD9, TERF2, PRIM2, RNF8, GPS2, TELO2, TUBA4A, PINK1, EPC1, UNG, C1orf115, ALDH18A1, GREM1, AKAP8, KEAP1, PTPA, BCL2L11, RFC5, RAD51, GZMH, ING1, MLH1, NAIP, SIX1, NUP85, PSMF1, USP15, SPATA18, FIGN, UBE2A, CFAP410, BAZ1A, PHF8, BCL2L1, ZBTB3, GOLGA2, KAT2A, TP53AIP1, DPEP1, INSC, ABL1, SCAF11, TRIB3, KLHL21, GAS6, CDCA5, FANCB, ARHGEF10, ARL6IP5, SLX1A, ANLN, APP, ANK3, ZMYND11, PPP1R12A, CGAS, GSPT2, FUT4, CECR2, NCAPD2, BTRC, ZDHHC16, TFDP2, RAD54L2, PPM1D, DMAP1, USP47, MECOM, SIAH1, XRCC3, ALDH1L2, BRDT, ELL3, VAV3, ITGB1, TAOK2, BTG4, CDK9, RASSF7, LZTS2, PHLDA3, RSPH1, RASSF4, POLG, APOBEC3C, PER2, PSMB9, FOXO1, SLIT2, PELO, CASP6, SIN3A, UBE2D1, NUDT1, MCM3AP, PBRM1, RAD51AP1, CDC14B, SKA3, NSD2, BARD1, NDE1, CDK5RAP3, PIK3CG, MCIDAS, SPDYC, POLG2, HDAC2, TAF10, TNFSF12, TRIP4, CDC23, CNOT6L, MBD3, STK17B, MACROD2, EGLN3, DGKZ, ADAMTSL4, FAIM2, HAUS7, ACAP1, XRCC6, GGN, ZWINT, MYC, SFI1, APAF1, RAD54L, CD2, IL24, PPP1R15A, CENPI, USP28, USP13, CITED1, RRM1, PPP2R1A, ARL8B, MAP9, RNF113B, GTF2H4, GNGT1, SPDL1, ZNF318, TOP3A, TOPORS, PIWIL2, DAB2IP, POLQ, PAK4, POLR2I, TP53BP1, BABAM2, KASH5, AIMP2, SHPRH, CDC73, BAD, POLD3, XKR9, MBTD1, MELK, CASP8, NEIL2, CCNA1, REC8, CTDP1, OPA1, DDB1, RMI2, INO80E, GZMB, NTF4, ACTL6B, ADPRS, BCL2L13, ARID3A, CCNC, MX1, LGALS13, UCHL3, YPEL5, SOX11, TP53, TCTN3, HMGB1, RAD51C, APC, HSP90AA1, NEK9, SHF, CDKN1B, SYCE3, ARHGEF2, TUBGCP5, PHF13, PKN1, POC5, SACK1D, CNOT8, RFC2, NOTCH3, NOP10, NUDT2, BIRC2, TERF1, YBX1, CEP63, B9D2, SPIDR, HINT1, TUBG1, NCAPG2, COPS2, SIRT7, MITD1, CDC6, PARPBP, RPL26, PRIM1, APOBEC1, SF1, XAF1, SETMAR, ATRX, NSMCE3, MCM8, ALKBH3, HELB, ARF6, SENP5, SENP2, AXIN1, INO80C, UBE2V1, PRKCG, WDR48, RNF186, OIP5, TRIM25, TIAM1, H2AC25, SUPT5H, PDS5B, TEX11, SOX4, NEK1, ALKBH7, BFAR, FATE1, PSMD6, RADX, TAOK1, TADA2B, UBE2C, BEX2, TRAIP, ELOA, DBF4, UBA2, WEE1, DDX1, MAGEH1, RNF34, EYA1, ELOC, ELOB, APEX2, CDKN3, TMEM161A, C3orf38, MFN2, TNFAIP8, IRF6, HAUS5, UBR2, FHIT, TPD52L1, RPRM, TDP2, FOXO3, DAPK1, ZIM2, GPANK1, MAPK14, REV1, ALDH4A1, RPA3, MPHOSPH6, PDCD7, PCLAF, GABBR1, SF3B1, MICA, TXNIP, ZSWIM7, MIS18A, ALDH7A1, BRMS1, UBE2Z, CADM1, CASP9, USP7, ZBTB7A, IER3, DIABLO, MRGBP, DDX41, RGS14, CEP70, MEIOC, RANGAP1, TCOF1, ITGA1, TACC2, EML4, CDC14A, TRIM35, RRM2, PRKD1, TAF6, NUP98, DCUN1D5, XPO1, SLC30A9, PPID, MEAF6, DMTF1, ALDH3A1, PPP3CA, TLR2, VPS72, ALDH3A2, BAP1, GPSM2, TP53BP2, COPS7A, KMT2E, PLSCR3, LRRC56, CCNO, GML, USP26, ARHGEF6, CCDC3, ALDH1B1, PARP3, CDK8, GORASP2, NME1, TMEM109, RING1, SH3KBP1, BCAS2, SAC3D1, MCM10, MYH9, HAUS1, PDCD10, BCL2L2, AHR, PSME1, PSIP1, XAB2, PLK2, PLK3, MCM9, PAFAH1B1, SHLD2, TTC19, UBC, TRAF7, RRS1, NHP2, RAD51D, HUWE1, SMC3, UBE2N, GHITM, SKIL, SLF2, EME2, CEP120, SCRIB, BOD1, SLC5A8, TTC5, ZFP42, SAXO1, PPM1F, CRYAB, ZPR1, CUL4A, FEM1B, CDK5RAP2, WAPL, SCAF8, IP6K3, C14orf39, CDK6, RAB11FIP4, FANCF, TMEM14A, RAD23A, H4C6, DDI2, PRKN, VCPIP1, MPHOSPH8, ACTR1A, RHOU, FGF10, PLCB1, RFC4, HDAC4, USP45, SIAH2, BRD8, TACC1, PCNA, GPI, CCDC87, ALDH8A1, SPO11, RAG2, CSNK1D, MRPS30, DNAJC10, RECQL5, RASSF6, SP100, SETX, XKR4, SKP2, ERCC3, NKX2-5, SLC25A6, MRE11, ALMS1, CLTC, NSMCE4A, CCAR2, GINS1, TWIST1, HTT, ING2, NFATC2IP, BLID, AP5Z1, EAF2, MAD1L1, MYH10, RNF17, DYNC1LI1, NCAPG, CIDEB, CNOT7, CXCL8, SPRED2, ILF3, UBE2NL, MSH4, CEP57, SETD1A, SOX2, HBP1, PSMA5, CENPA, NGFR, CAB39, IL19, ATRIP, CIB1, S100A9, UCHL5, MDM4, MLLT11, CASP1, TRIM6-TRIM34, E2F6, GADD45GIP1, CCT6B, APOBEC3A, UXT, CINP, MORF4L1, PDCD5, ANAPC11, ABRAXAS2, INTS7, NME6, AP5S1, KIF13A, PIAS1, PLSCR1, RAB11A, OPRM1, RRP1B, BRCC3, ZBTB5, SLK, ALDH1A2, WNT10B, GTF2H3, BCL2L12, APBB1, TNS4, CEP41, CCNA2, WNT1, BRD4, SNAI1, BLZF1, KMT2A, COPS7B, CCND3, CARNS1, NUP160, XRCC1, NDEL1, RFK, TIPRL, SMARCAL1, STUB1, PEDS1-UBE2V1, CRYAA, XKR6, CHTF18, EXO1, RUVBL2, PHF11, ALKBH1, SMC2, AEN, ZNF146, ALKBH2, GZMA, CHD3, ARAP1, NEK4, XPC, YWHAE, CDKN1C, LIN37, PSMC3IP, JTB, CENPQ, WASL, ACTL6A, KNL1, FBXO5, PTK2B, NUAK2, SASS6, CCDC13, NUP37, USP22, MCMBP, POLR2D, ERF, ALDH9A1, STK11, SMARCA1, RPS27A, MEIOB, RAD1, ZW10, ATR, H3-4, MSH2, HGF, CABLES2, EIF5A, UBA52, POLR2L, DDX5, KMT2C, SMG1, ALDH6A1, RMDN3, BMX, TNFRSF19, MYBL2, KNTC1, ZNF652, MAPKAPK2, RPA1, RAD54B, ATP23, PARP1, PAX3, BNIP2, ERBIN, USP1, GIGYF2, DDB2, EZH2, TOX3, PSRC1, MSX1, TNFRSF18, IKBKE, ORC1, KLHL42, TDP1, WDR26, TTYH1, H4C14, PMS2, ORC2, TDG, RTF1, SGMS1, DAPK3, UBE2L6, THOC7, USP10, ANAPC4, NEIL3, ZWILCH, LOC102724023, SAMHD1, EYA2, PSMD13, PSMB2, PMAIP1, LYN, ZNF365, PRPF19, WNT9A, SPRED3, SMARCAD1, RMND5A, ERCC6L2, THRB, TIAL1, INTS13, SMC5, ACTR2, TAF6L, FAM168A, TENT4A, PMF1-BGLAP, GCNA, SPC24, POLI, DNTT, S100A14, CYREN, TACC3, DLGAP5, NUF2, PMP22, PDCL3, MUTYH, PWWP3A, CDC45, PSMC3, SMC4, CCNG1, TXNL4B, NUPR1, PAK1, BRMS1L, MAGI2, H3C1, HDAC9, PARP15, MORC2, HID1, KDM1A, INIP, KLLN, CEP131, RYR2, CDCA8, DST, DSN1, ZC3H12A, SUDS3, PINX1, CASP3, MSH3, DNAAF11, BCL7C, BCL2A1, RHNO1, LIG3, EMSY, CDIN1, DDX3X, KRT18, KLHL13, CASP7, ESCO1, TET2, UBE2E2, NUCKS1, REC114, GADD45B, HEPACAM2, ORC3, CENPL, SPRTN, ELMO3, SHLD1, RAB1A, PDS5A, TTI1, WDR70, RFWD3, CETN1, USP5, KPNA2, MCM5, NAE1, MTCH1, RPS6KB1, RPF2, ZNF443, PABIR1, APTX, PSMB5, SPIRE1, PPP2R2B, CBX3, KIF18B, POLA1, UHRF2, PSMD5, ANKLE2, NPLOC4, CCNB1IP1, FIS1, PERP, IRF3, SMARCE1, POLE4, THRAP3, PSMD8, ZNF280C, FANCC, CBX1, ZNF385A, TP63, CASP14, CCAR1, RPA4, ZNF830, LALBA, LEF1, CEP152, RAD51B, BRD1, RBL1, RTF2, EVI5, NEDD1, USP48, PDCD4, XRCC5, EIF4G2, FAF1, AXIN2, IQGAP3, HCAR2

Column: 41467_2025_64050_MOESM6_ESM.xlsx-supp_9b_c-Unnamed_0
Genes (7): FZR1, CCNE2, ALKBH8, RRM2, CCNE1, PKMYT1, CCNA2
